Paper: PMC9675079
Source: Rummagene, which extracts columns of genes from supplementary tables. Genes are given as human symbols even where the study used another organism, and not in the table's order.

Column: mmc2.xlsx-HLA_class_I_-_Control-Epstein-Barr_virus_infection
Caption: in the COVID-19 cohort but not in the control cohort (Figures 3G and 3H; **Data S1**)  Data S1. Functional enrichment annotation of the HLA-presented source proteins in the COVID-19 and control cohort, related to Figure 3This data includes the results of the functional enrichment annotation of the HLA-presented source proteins for HLA class I and HLA class II in the COVID-19 and control cohort
Genes (118): AKT2 AKT3 APAF1 B2M BAK1 BTK CALR CASP8 CCND1 CCND2 CCND3 CCNE1 CCNE2 CD3E CDK2 CDK6 CDKN1A CHUK CYCS E2F1 EIF2AK2 ENTPD1 ENTPD3 ENTPD8 GADD45B HDAC1 HDAC2 HES1 HLA-A HLA-B HLA-C HLA-DOA HLA-DOB HLA-DPA1 HLA-DPB1 HLA-DQB1 HLA-DRA HLA-DRB3 HLA-DRB4 HLA-DRB5 HLA-E HLA-F HLA-G IFNAR2 IKBKB IKBKE IKBKG IRAK4 IRF3 IRF9 ISG15 ITGAL JAK1 JAK3 JUN LYN MAP2K3 MAP2K7 MAP3K14 MAPK11 MAPK13 MAPK14 MAVS MDM2 MYC NCOR2 NFKB1 NFKB2 NFKBIA NFKBIB NFKBIE OAS1 OAS2 OAS3 PDIA3 PIK3CA PIK3CD PIK3R3 PLCG2 POLK PSMC1 PSMC2 PSMC3 PSMC4 PSMC5 PSMC6 PSMD1 PSMD11 PSMD12 PSMD13 PSMD14 PSMD2 PSMD3 PSMD4 PSMD6 PSMD7 PSMD8 RB1 RBPJ RELA RIGI SIN3A SNW1 STAT1 STAT2 STAT3 SYK TAP1 TAP2 TAPBP TBK1 TLR2 TP53 TRADD TRAF6 TYK2 USP7 VIM

Column: mmc2.xlsx-HLA_class_I_-_Control-Viral_carcinogenesis
Genes (116): ACTN1 ACTN4 ATF4 ATF6B ATP6V0D1 BAK1 C3 CASP8 CCND1 CCND2 CCND3 CCNE1 CCNE2 CCR4 CDK1 CDK2 CDK6 CDKN1A CHD4 CREB1 CREB3L2 CREB3L3 CREBBP DDB1 DDX3X DLG1 EIF2AK2 EP300 GRB2 GSN GTF2B GTF2E1 GTF2E2 GTF2H2 H4C1 H4C11 H4C12 H4C13 H4C14 H4C15 H4C2 H4C3 H4C4 H4C5 H4C6 H4C8 H4C9 HDAC1 HDAC10 HDAC2 HDAC3 HDAC4 HDAC5 HDAC6 HDAC7 HLA-A HLA-B HLA-C HLA-E HLA-F HLA-G HNRNPK IKBKG IL6ST IRF3 IRF9 JAK1 JAK3 JUN LTBR LYN MAD1L1 MAPK1 MAPK3 MDM2 MRPS18B NFKB1 NFKB2 NFKBIA PIK3CA PIK3CD PIK3R3 PKM POLB PSMC1 PXN RB1 RBL1 RBL2 RBPJ REL RELA RHOA SCIN SCRIB SND1 SNW1 SP100 SRC SRF STAT3 STAT5A STAT5B SYK TBPL1 TP53 TRADD UBE3A UBR4 USP7 VAC14 YWHAE YWHAG YWHAH YWHAQ YWHAZ

Column: mmc2.xlsx-HLA_class_I_-_Control-Protein_processing_in_endoplasmic_reticulum
Genes (102): ATF4 ATF6 ATF6B ATXN3 BAK1 BCAP31 CALR CANX CAPN1 CAPN2 CKAP4 CUL1 DAD1 DDOST DERL1 DNAJA1 DNAJB1 DNAJB11 DNAJB12 DNAJC10 DNAJC3 EDEM1 EDEM2 EDEM3 EIF2AK1 EIF2AK2 EIF2AK3 EIF2AK4 EIF2S1 ERLEC1 ERO1A ERP29 FBXO6 GANAB HERPUD1 HSP90AA1 HSP90AB1 HSP90B1 HSPA2 HSPA4L HSPA5 HSPA8 HSPH1 LMAN1 MAN1A1 MAP2K7 MAP3K5 MARCHF6 MBTPS1 MOGS NFE2L2 NGLY1 NPLOC4 NSFL1C OS9 P4HB PDIA3 PLAA PPP1R15A RAD23A RAD23B RPN1 RPN2 RRBP1 SEC13 SEC23A SEC23B SEC24A SEC24B SEC24C SEC24D SEC31A SEC61A1 SEC61B SEC62 SEC63 SEL1L SIL1 SKP1 SSR1 SSR2 SSR3 SSR4 STT3A STT3B STUB1 SYVN1 TRAM1 TUSC3 TXNDC5 UBE2D1 UBE2G1 UBE2J1 UBXN1 UBXN4 UBXN6 UBXN8 UFD1 UGGT1 UGGT2 VCP WFS1

Column: mmc2.xlsx-HLA_class_I_-_Control-Proteasome
Genes (38): IFNG POMP PSMA1 PSMA2 PSMA3 PSMA4 PSMA6 PSMB1 PSMB10 PSMB2 PSMB3 PSMB4 PSMB5 PSMB6 PSMB7 PSMB8 PSMB9 PSMC1 PSMC2 PSMC3 PSMC4 PSMC5 PSMC6 PSMD1 PSMD11 PSMD12 PSMD13 PSMD14 PSMD2 PSMD3 PSMD4 PSMD6 PSMD7 PSMD8 PSME1 PSME2 PSME3 PSMF1

Column: mmc2.xlsx-HLA_class_I_-_Control-Shigellosis
Genes (131): ACTN1 ACTN4 ACTR2 ACTR3 AKT2 AKT3 ARHGEF2 ARPC2 ARPC3 ARPC4 ARPC5 ARPC5L ATG5 ATM BCAR1 BECN1 BNIP3 C3 CAPN1 CAPN2 CAPNS1 CASP1 CASP4 CAST CBX3 CHUK CRK CRKL CTTN CUL1 CYCS CYTH1 CYTH3 DIAPH1 DOCK1 EGFR ELMO1 ELMO2 FBXW11 FNBP1 FNBP1L FOXO1 FOXO3 GSK3B H3-4 H3C1 H3C10 H3C11 H3C12 H3C2 H3C3 H3C4 H3C6 H3C7 H3C8 HCLS1 HK1 IKBKB IKBKG IL18 ILK IRF3 ITGB1 ITPR1 ITPR2 ITPR3 JUN MALT1 MAPK1 MAPK11 MAPK13 MAPK14 MAPK3 MDM2 MTOR MYL2 MYL9 NAIP NFKB1 NFKBIA NFKBIB NLRP3 NOD1 PFN1 PFN3 PIK3C3 PIK3CA PIK3CD PIK3R3 PIK3R4 PLCB1 PLCB3 PLCB4 PLCG1 PLCG2 PPID PRKCD PRKCE PTK2 PXN RELA RHOA ROCK1 ROCK2 RPS6KA5 RPS6KB1 RPTOR RRAGC SEPTIN2 SEPTIN6 SEPTIN7 SEPTIN8 SEPTIN9 SKP1 SRC STING1 TBK1 TECPR1 TIFA TLN1 TLN2 TLR4 TP53 TRADD TRAF6 UBE2D1 UBE2V1 UBE2V2 VCL VDAC1 WIPI2

Column: mmc2.xlsx-HLA_class_I_-_COVID-19-Endocytosis
Genes (174): ACAP1 ACAP2 ACTR2 ACTR3 AGAP2 AGAP3 AP2A1 AP2A2 AP2B1 AP2M1 AP2S1 ARAP1 ARAP3 ARF3 ARF4 ARF6 ARFGAP1 ARFGAP2 ARFGAP3 ARFGEF1 ARFGEF2 ARPC1B ARPC2 ARPC3 ARPC4 ARPC5 ARPC5L ARRB1 ARRB2 ASAP1 ASAP2 ASAP3 BIN1 CAPZA1 CAPZB CAV1 CAV2 CBL CBLB CDC42 CHMP1A CHMP1B CHMP2A CHMP2B CHMP3 CHMP4A CHMP4B CHMP4C CHMP7 CLTA CLTB CLTC CLTCL1 CYTH1 CYTH3 CYTH4 DAB2 DNAJC6 DNM1 DNM2 DNM3 EEA1 EHD1 EHD2 EHD3 EHD4 EPN1 EPN2 EPS15 EPS15L1 FGFR3 FGFR4 FOLR2 GBF1 GIT2 GRK2 GRK3 GRK5 GRK6 HGS HLA-A HLA-B HLA-C HLA-E HLA-F HLA-G HSPA6 HSPA8 IGF1R IGF2R IL2RG IQSEC1 IQSEC2 IST1 ITCH KIF5B MDM2 MVB12B NEDD4L PARD6B PDCD6IP PDGFRA PIP5K1B PIP5K1C PLD1 PLD2 PML PRKCZ PSD3 PSD4 RAB10 RAB11A RAB11B RAB11FIP1 RAB11FIP5 RAB31 RAB35 RAB5C RAB7A RAB8A RABEP1 RHOA RNF103-CHMP3 RUFY1 SH3GLB1 SH3GLB2 SH3KBP1 SMAD2 SMAD3 SMAP1 SMAP2 SMURF1 SNF8 SNX1 SNX2 SNX3 SNX4 SNX5 SNX6 SPART SPG21 SRC STAM STAM2 STAMBP TFRC TGFBR1 TGFBR2 TRAF6 TSG101 USP8 VPS25 VPS26A VPS26B VPS28 VPS29 VPS35 VPS36 VPS37A VPS37B VPS45 VPS4A VPS4B VTA1 WASHC1 WASHC2C WASHC4 WASHC5 WASL WIPF1 WIPF2 WWP1 ZFYVE16 ZFYVE27

Column: mmc2.xlsx-HLA_class_I_-_COVID-19-Proteasome
Genes (43): ADRM1 IFNG POMP PSMA1 PSMA2 PSMA3 PSMA4 PSMA5 PSMA6 PSMA7 PSMB1 PSMB10 PSMB2 PSMB3 PSMB4 PSMB5 PSMB6 PSMB7 PSMB8 PSMB9 PSMC1 PSMC2 PSMC3 PSMC4 PSMC5 PSMC6 PSMD1 PSMD11 PSMD12 PSMD13 PSMD14 PSMD2 PSMD3 PSMD4 PSMD6 PSMD7 PSMD8 PSMD9 PSME1 PSME2 PSME3 PSME4 PSMF1

Column: mmc2.xlsx-HLA_class_I_-_COVID-19-COVID-19
Genes (161): ACE ACE2 ADAM17 ADAR C1QA C1QB C1QC C1R C1S C2 C3 C3AR1 C5 C5AR1 C6 C7 C8A C8B C8G C9 CASP1 CFB CFD CGAS CHUK CYBB EIF2AK2 F13A1 F2 FAU FCGR2A FGA FGB FGG FOS HBEGF IFIH1 IFNAR1 IKBKB IKBKG IL1B IL6ST IRF3 IRF9 ISG15 JAK1 JUN MAP3K7 MAPK1 MAPK11 MAPK13 MAPK14 MAPK3 MASP2 MAVS MBL2 MX1 MX2 MYD88 NFKB1 NFKBIA NFKBIB NLRP3 NRP1 OAS1 OAS2 OAS3 PIK3CA PIK3CB PIK3CD PIK3R1 PIK3R2 PIK3R3 PLCG1 PLCG2 RELA RIGI RPL10A RPL11 RPL12 RPL13 RPL13A RPL14 RPL15 RPL17 RPL18 RPL18A RPL19 RPL21 RPL22 RPL22L1 RPL23 RPL23A RPL24 RPL27 RPL28 RPL29 RPL3 RPL30 RPL31 RPL32 RPL34 RPL35 RPL35A RPL36 RPL37A RPL3L RPL4 RPL5 RPL6 RPL7 RPL7A RPL8 RPL9 RPLP1 RPLP2 RPS11 RPS12 RPS13 RPS14 RPS15 RPS15A RPS16 RPS17 RPS18 RPS19 RPS2 RPS20 RPS21 RPS23 RPS24 RPS25 RPS26 RPS28 RPS29 RPS3 RPS3A RPS4X RPS4Y1 RPS5 RPS6 RPS7 RPS8 RPS9 RPSA STAT1 STAT2 STAT3 STING1 SYK TBK1 TLR2 TLR3 TLR4 TLR7 TLR8 TNFRSF1A TRAF6 TYK2 UBA52 VWF

Column: mmc2.xlsx-HLA_class_I_-_COVID-19-Cell_cycle
Genes (96): ABL1 ANAPC1 ANAPC10 ANAPC13 ANAPC16 ANAPC2 ANAPC4 ANAPC5 ANAPC7 ATM ATR BUB1 BUB1B BUB3 CCNB1 CCNB2 CCND1 CCND2 CCND3 CCNE1 CCNE2 CCNH CDC14A CDC16 CDC20 CDC23 CDC25A CDC25B CDC27 CDC45 CDC6 CDC7 CDK1 CDK2 CDK4 CDK6 CDK7 CDKN1B CDKN1C CDKN2D CHEK1 CREBBP CUL1 DBF4 E2F3 EP300 ESPL1 FZR1 GADD45A GADD45B GSK3B HDAC1 HDAC2 MAD1L1 MAD2L1 MAD2L2 MCM2 MCM3 MCM4 MCM5 MCM6 MCM7 MDM2 MYC ORC1 ORC3 ORC4 ORC5 PCNA PLK1 PRKDC RAD21 RB1 RBL1 RBL2 SFN SKP1 SKP2 SMAD2 SMAD3 SMAD4 SMC1A SMC3 STAG1 STAG2 TGFB1 TP53 TTK WEE1 YWHAB YWHAE YWHAG YWHAH YWHAQ YWHAZ ZBTB17

Column: mmc2.xlsx-HLA_class_I_-_COVID-19-Protein_processing_in_endoplasmic_reticulum
Genes (123): AMFR ATF4 ATF6 ATF6B ATXN3 BAK1 BCAP31 CALR CANX CAPN1 CAPN2 CKAP4 CRYAB CUL1 DAD1 DDOST DERL1 DERL2 DERL3 DNAJA1 DNAJA2 DNAJB1 DNAJB12 DNAJB2 DNAJC1 DNAJC10 DNAJC3 EDEM1 EDEM2 EDEM3 EIF2AK1 EIF2AK2 EIF2AK3 EIF2AK4 EIF2S1 ERLEC1 ERN1 ERO1A ERP29 FBXO6 GANAB HERPUD1 HSP90AA1 HSP90AB1 HSP90B1 HSPA4L HSPA5 HSPA6 HSPA8 HSPBP1 HSPH1 HYOU1 LMAN1 LMAN2 MAN1A1 MAN1B1 MAN1C1 MAP3K5 MARCHF6 MBTPS2 MOGS NFE2L2 NGLY1 NPLOC4 NSFL1C OS9 P4HB PDIA3 PDIA4 PDIA6 PLAA RAD23A RAD23B RNF5 RPN1 RPN2 RRBP1 SAR1A SAR1B SEC13 SEC23A SEC23B SEC24A SEC24B SEC24C SEC24D SEC31A SEC61A1 SEC61A2 SEC61B SEC62 SEC63 SEL1L SIL1 SKP1 SSR1 SSR2 SSR3 SSR4 STT3A STT3B STUB1 SVIP SYVN1 TRAM1 TUSC3 TXNDC5 UBE2D1 UBE2D3 UBE2J1 UBE2J2 UBE4B UBQLN2 UBXN1 UBXN4 UBXN6 UBXN8 UFD1 UGGT1 UGGT2 VCP WFS1 XBP1

Column: mmc2.xlsx-HLA_class_II_-_Control-COVID-19
Genes (52): C1QA C1QB C1QC C1R C1S C2 C3 C5 CFB FGA FGB FGG MX1 RPL11 RPL17 RPL19 RPL21 RPL22 RPL23 RPL24 RPL27 RPL27A RPL29 RPL3 RPL30 RPL32 RPL34 RPL35 RPL35A RPL37A RPL38 RPL4 RPL5 RPL6 RPL7A RPL8 RPL9 RPS10 RPS11 RPS13 RPS14 RPS15A RPS16 RPS17 RPS18 RPS19 RPS2 RPS23 RPS25 RPS3A UBA52 VWF

Column: mmc2.xlsx-HLA_class_II_-_Control-Systemic_lupus_erythematosus
Genes (36): ACTN4 C1QA C1QB C1QC C1R C1S C2 C3 C5 H2AZ1 H2AZ2 H3-3A H3-3B H4C1 H4C11 H4C12 H4C13 H4C14 H4C15 H4C2 H4C3 H4C4 H4C5 H4C6 H4C8 H4C9 HLA-DMB HLA-DPA1 HLA-DPB1 HLA-DQA1 HLA-DQA2 HLA-DQB1 HLA-DRA HLA-DRB1 HLA-DRB3 HLA-DRB5

Column: mmc2.xlsx-HLA_class_II_-_Control-Ribosome
Genes (38): RPL11 RPL17 RPL19 RPL21 RPL22 RPL23 RPL24 RPL27 RPL27A RPL29 RPL3 RPL30 RPL32 RPL34 RPL35 RPL35A RPL37A RPL38 RPL4 RPL5 RPL6 RPL7A RPL8 RPL9 RPS10 RPS11 RPS13 RPS14 RPS15A RPS16 RPS17 RPS18 RPS19 RPS2 RPS23 RPS25 RPS3A UBA52

Column: mmc2.xlsx-HLA_class_II_-_Control-Staphylococcus_aureus_infection
Genes (29): C1QA C1QB C1QC C1R C1S C2 C3 C5 CFB DSG1 FCGR2B FGG HLA-DMB HLA-DPA1 HLA-DPB1 HLA-DQA1 HLA-DQA2 HLA-DQB1 HLA-DRA HLA-DRB1 HLA-DRB3 HLA-DRB5 ITGAL KRT10 KRT14 KRT16 KRT17 KRT9 PLG

Column: mmc2.xlsx-HLA_class_II_-_Control-Antigen_processing_and_presentation
Genes (26): B2M CALR CD4 CD74 CTSB CTSS HLA-A HLA-B HLA-C HLA-DMB HLA-DPA1 HLA-DPB1 HLA-DQA1 HLA-DQA2 HLA-DQB1 HLA-DRA HLA-DRB1 HLA-DRB3 HLA-DRB5 HLA-E HLA-G HSP90AA1 HSPA8 IFI30 PDIA3 TAPBP

Column: mmc2.xlsx-HLA_class_II_-_COVID-19-COVID-19
Genes (101): ADAM17 C1QA C1QB C1QC C1R C1S C2 C3 C3AR1 C4A C4B C5 C6 C7 C8A C8G C9 CFB EGFR FGA FGB FGG IKBKE IL6ST MASP2 MX1 MX2 OAS2 RPL10A RPL10L RPL11 RPL13 RPL13A RPL14 RPL15 RPL17 RPL18 RPL18A RPL19 RPL21 RPL23 RPL23A RPL24 RPL27 RPL27A RPL28 RPL29 RPL3 RPL30 RPL31 RPL32 RPL34 RPL35 RPL35A RPL36 RPL36A RPL37 RPL37A RPL38 RPL39 RPL4 RPL5 RPL6 RPL7 RPL7A RPL8 RPL9 RPLP2 RPS10 RPS11 RPS13 RPS14 RPS15 RPS15A RPS16 RPS17 RPS18 RPS19 RPS2 RPS20 RPS23 RPS24 RPS25 RPS27 RPS27A RPS29 RPS3 RPS3A RPS4X RPS5 RPS6 RPS7 RPS8 RPS9 SELP STAT1 TLR2 TLR8 TMPRSS2 UBA52 VWF

Column: mmc2.xlsx-HLA_class_II_-_COVID-19-Systemic_lupus_erythematosus
Genes (69): MRPS12 MRPS15 RPL10A RPL10L RPL11 RPL13 RPL13A RPL14 RPL15 RPL17 RPL18 RPL18A RPL19 RPL21 RPL23 RPL23A RPL24 RPL27 RPL27A RPL28 RPL29 RPL3 RPL30 RPL31 RPL32 RPL34 RPL35 RPL35A RPL36 RPL36A RPL37 RPL37A RPL38 RPL39 RPL4 RPL5 RPL6 RPL7 RPL7A RPL8 RPL9 RPLP2 RPS10 RPS11 RPS13 RPS14 RPS15 RPS15A RPS16 RPS17 RPS18 RPS19 RPS2 RPS20 RPS23 RPS24 RPS25 RPS27 RPS27A RPS29 RPS3 RPS3A RPS4X RPS5 RPS6 RPS7 RPS8 RPS9 UBA52

Column: mmc2.xlsx-HLA_class_II_-_COVID-19-Ribosome
Genes (54): ACTN1 ACTN4 C1QA C1QB C1QC C1R C1S C2 C3 C4A C4B C5 C6 C7 C8A C8G C9 CTSG GRIN2A H2AC14 H2AC20 H2AC21 H2AX H2AZ1 H2AZ2 H2BC5 H3-3A H3-3B H3-4 H3C13 H3C14 H3C15 H4C1 H4C11 H4C12 H4C13 H4C14 H4C15 H4C2 H4C3 H4C4 H4C5 H4C6 H4C8 H4C9 HLA-DMB HLA-DPA1 HLA-DPB1 HLA-DQA1 HLA-DQB1 HLA-DRA HLA-DRB1 HLA-DRB3 HLA-DRB5

Column: mmc2.xlsx-HLA_class_II_-_COVID-19-Staphylococcus_aureus_infection
Genes (58): ACTB ACTG1 ATP6V0A4 ATP6V0C ATP6V1G1 ATP6V1H C1R C3 CALR CANX CD14 CD36 CORO1A CTSS DYNC1H1 DYNC1I2 DYNC1LI2 FCGR2B HLA-A HLA-B HLA-C HLA-DMB HLA-DPA1 HLA-DPB1 HLA-DQA1 HLA-DQB1 HLA-DRA HLA-DRB1 HLA-DRB3 HLA-DRB5 HLA-E HLA-G ITGA5 ITGAM ITGAV ITGB1 ITGB2 ITGB5 LAMP1 LAMP2 MPO RAB5A RAB5B RAB5C RAB7A SEC61B SFTPD STX12 STX7 TFRC THBS1 TLR2 TUBB TUBB1 TUBB4A TUBB4B TUBB6 TUBB8

Column: mmc2.xlsx-HLA_class_II_-_COVID-19-Antigen_processing_and_presentation
Genes (41): A2M C1QA C1QB C1QC C1R C1S C2 C3 C3AR1 C4A C4B C4BPA C5 C6 C7 C8A C8G C9 CFB CFH CLU F5 F8 FGA FGB FGG ITGAM ITGB2 KNG1 MASP2 PLG SERPINA1 SERPINC1 SERPIND1 SERPINE1 SERPINF2 SERPING1 TFPI VSIG4 VTN VWF
